Paper: PMC8415415
Source: Rummagene, which extracts columns of genes from supplementary tables. Genes are given as human symbols even where the study used another organism, and not in the table's order.

Column: Table_2.xlsx-CD4T-Unnamed_0
Caption: in regulatory T (Tregs) lymphocytes (adjusted p-value < 0.01; Supplementary Data Sheet 2 and **Supplementary Table 2**)  Significant differentially expressed genes by cell type in analysis of Healthy controls vs All Sepsis patients. Differentially expressed genes are listed for each cell type (individual tabs). Natural log fold-changes are calculated as healthy mean divided by sepsis mean, i.e. negative value of logFC indicates higher expression in sepsis patients. PCT represents the proportion of cells that the corresponding gene is detected  Click here for additional data file
Genes (9): SETD2, CENPK, PCBP2, RPS26, STAT1, MT-ATP8, RPS4Y1, IL32, RPS2

Column: Table_2.xlsx-CD8T-Unnamed_0; Table_4.xlsx-CD8T-Unnamed_0
Genes (27): NME1-NME2, RPL35, RPS2, SAMD3, RPL10A, RPL12, RPS6, RPL4, MT-ATP8, MORC3, CENPK, IL32, POLR2J3, MT-ND6, PCBP2, MT-ATP6, RPS5, EIF1AY, RPSA2, NSG1, RPS26, RPS9, ATM, RPS4Y1, RPL6, RPL21, GBP5

Column: Table_2.xlsx-Act_CD4T-Unnamed_0
Genes (24): SMCHD1, MT-ATP8, STAT1, IL32, CCL5, PCSK1N, ZFP36L2, LPIN2, HBB, ETS1, ITGB1, GZMA, INPP4B, RPS4Y1, RPS2, SYNE2, PCBP2, MT-ND6, POLR2J3, TNFSF10, IRF1, RPS26, CST7, C12orf75

Column: Table_2.xlsx-Act_CD8T-Unnamed_0
Genes (46): HLA-DQA1, NKG7, GBP1, HLA-DRB1, NPDC1, RPL21, CD38, TRMT112, RPS29, KLRC3, IRF1, CD74, PCSK1N, POLR2J3, CD2, STAT1, RPS27, CD27, KLRC1, RPS4Y1, HBA2, PSME2, GZMH, HLA-DRA, PLP2, RNF213, NSG1, HBB, HLA-DPA1, GBP4, HLA-DRB5, RPS26, TAP1, PSME1, GZMA, MT-ATP8, RPL12, GBP5, CLIC3, S100A8, S100A9, UBE2L6, LIME1, IL32, RPS2, OASL

Column: Table_2.xlsx-Treg-Unnamed_0
Genes (27): RPS4Y1, UBALD2, RPS29, RPS9, MT-ATP8, MT-ATP6, KMT2A, PCSK1N, CD52, STAT1, RPS5, PAXBP1, RPS2, POLR2J3, IL32, RPL26, RPL41, RPL21, RPS27, EIF1AY, PCBP2, FIS1, MT-ND6, RPS6, NPAT, RPS26, LPIN1

Column: Table_2.xlsx-NKT-Unnamed_0; Table_4.xlsx-NKT-Unnamed_0
Genes (8): RPS26, CLIC3, RPL12, RPS2, MT-ATP8, RPS4Y1, KLRC3, RPL21

Column: Table_2.xlsx-NK-Unnamed_0
Genes (27): SELENOW, KLRC3, KLRC1, HLA-DRB5, KLRG1, PCBP2, RPS2, HLA-C, CEBPD, CCL4, PSME2, MYOM2, CALHM6, CD38, MT-ATP8, KIR2DL2, TKTL1, HLA-DRB1, KCNAB2, RPS4Y1, GBP5, STAT1, HBB, C12orf75, CLIC3, RPS26, FCGR3B

Column: Table_2.xlsx-B-Unnamed_0; Table_4.xlsx-B-Unnamed_0
Genes (9): CHI3L2, IFITM1, RPS26, CALHM6, AIM2, HBB, MT-ATP8, HLA-DRB5, RPS4Y1

Column: Table_2.xlsx-pDC-Unnamed_0
Genes (15): DNASE1L3, MMP23B, RPS4Y1, HLA-DQA1, EIF1AY, S100A12, RPS26, PCBP2, MT-ATP8, RABGAP1L, S100A8, RPL12, GZMB, CALHM6, RPS2

Column: Table_4.xlsx-CD4T-Unnamed_0
Caption: and 15 genes in pDC (adjusted p-value < 0.01; Supplementary Data Sheet 3 and **Supplementary Table 4**)  Significant differentially expressed genes by cell type in analysis of Healthy controls vs Chronic Critical Illness Sepsis patients. Differentially expressed genes are listed for each cell type (individual tabs). Natural log fold-changes are calculated as healthy mean divided by sepsis mean, i.e. negative value of logFC indicates higher expression in sepsis patients. PCT represents the proportion of cells that the corresponding gene is detected  Click here for additional data file
Genes (13): ETS1, HBB, SETD2, MT-ATP8, RPS26, SMDT1, RPS2, PCBP2, IL32, STAT1, RPL41, RPS4Y1, CENPK

Column: Table_4.xlsx-Act_CD4T-Unnamed_0
Genes (22): PCBP2, STAT1, MT-ND6, ZFP36L2, RPS4Y1, ETS1, PCSK1N, GZMA, RPS2, POLR2J3, SYNE2, LPIN2, INPP4B, ITGB1, SMCHD1, TNFSF10, RPS26, HBB, MT-ATP8, C12orf75, IRF1, PLP2

Column: Table_4.xlsx-Act_CD8T-Unnamed_0
Genes (47): RPL12, RNF213, POLR2J3, CD2, PCSK1N, TRMT112, RPL21, MT-ATP8, CLIC3, KLRC3, LIME1, IRF1, UBE2L6, OASL, PLP2, GZMA, STAT1, RPS4Y1, HLA-DRB1, HLA-DRA, RPS26, RPS29, THEMIS, TAP1, RPL41, HBB, GBP4, S100A9, NKG7, CD74, HLA-DRB5, MT-ND6, PSME2, RPS2, KLRC1, GBP1, NPDC1, CD38, RPS27, IL32, HLA-DPA1, RPL38, S100A8, GZMH, GBP5, HBA2, PSME1

Column: Table_4.xlsx-Treg-Unnamed_0
Genes (30): POLR2J3, KMT2A, ETS1, NPAT, MT-ND6, UBALD2, MT-ATP6, USP22, LPIN1, PCBP2, CD52, RPL41, EIF1AX, SORL1, SMCHD1, RPS2, STAT1, TNFSF10, RPS26, RPL21, FIS1, PCSK1N, RPS4Y1, RPS27, PAXBP1, MT-ATP8, IRF1, DDX5, IL32, EIF1AY

Column: Table_4.xlsx-NK-Unnamed_0
Genes (32): HBB, HLA-DRB5, KCNAB2, CCL4, CEBPD, HLA-C, CD74, RPS26, KIR2DL2, HLA-DPA1, PCBP2, HLA-DRB1, GBP5, TKTL1, KLRC1, CD38, SELENOW, PSME2, JUNB, DUSP1, RPS2, MT-ND6, MYOM2, C12orf75, MT-ATP8, CLIC3, STAT1, KLRG1, S100A8, RPS4Y1, CALHM6, KLRC3

Column: Table_4.xlsx-pDC-Unnamed_0
Genes (14): EIF1AY, PCBP2, DNASE1L3, CALHM6, GZMB, RPS2, RPL12, HLA-DQA1, MMP23B, MT-ATP8, RABGAP1L, S100A12, RPS26, RPS4Y1

Column: Table_6.xlsx-CD4T-Unnamed_0
Caption: 11 genes in B-cells, and six genes in pDCs (Supplementary Data Sheet 4 and **Supplementary Table 6**)  Significant differentially expressed genes by cell type in analysis of Bacterial Sepsis vs Fungal Sepsis patients. Differentially expressed genes are listed for each cell type (individual tabs). Natural log fold-changes are calculated as healthy mean divided by sepsis mean, i.e. negative value of logFC indicates higher expression in sepsis patients. PCT represents the proportion of cells that the corresponding gene is detected  Click here for additional data file
Genes (24): LPAR6, PTGER2, MT-CYB, RPL28, SCGB3A1, VIM, PLP2, B2M, ETS1, IL32, RPS4Y1, HBA2, FAM13A, NME1-NME2, NPDC1, HBB, RPS26, MT-CO3, IFITM1, CISH, UTY, RPL41, MT-ATP6, MT-ND4

Column: Table_6.xlsx-CD8T-Unnamed_0
Genes (43): GZMA, HBB, CAPG, APOBEC3G, GZMH, CST7, DOK2, GZMK, SH3BGRL3, ANXA2, RPS8, S100A8, MT-ATP6, S100A4, HBA2, MT-ND2, IL32, HLA-DRB1, RPS4Y1, MT-CYB, CCL5, MT-ND4, MT-CO3, ANXA1, PLEK, PFN1, RPS4X, RPS21, MYL6, B2M, NPDC1, CTSW, CLIC1, RPS29, CD74, BATF, S100A11, NKG7, RPS26, HLA-DPA1, STOM, EIF1AY, CCR7

Column: Table_6.xlsx-Act_CD4T-Unnamed_0
Genes (88): GCC2, TCF7, SF1, STK4, HLA-DPA1, FOXP1, RPS29, BAX, IL2RG, NSA2, MYL6, PFN1, IFITM2, ACTB, JPT1, ERAP2, GAPDH, KLRB1, SMDT1, TAP1, SELENOW, GZMK, IRF1, LTB, CPNE1, S100A6, TNFRSF4, CARD16, MT-ATP6, RPS26, TPI1, PHPT1, TXNIP, MT-ND2, PLP2, CIB1, CYBA, CTSW, RPSA2, PSMB9, EIF1AY, ETS1, MT-ND1, MT-ND4, IFITM3, ARPC3, GTF3C6, CD74, PPIB, PCBP2, HBA2, CLIC1, LDHA, SH3BGRL3, PIM1, FCMR, NME1-NME2, CD44, IL32, RPS4Y1, SERF2, DDX3Y, PSME1, MAML2, RPL36AL, S100A11, MT2A, XBP1, B2M, S100A4, TMSB10, PSMB8, HBB, SEC61G, MT-CYB, NPDC1, YWHAB, VIM, S100A9, HSPA8, HINT1, MYDGF, PSME2, MT-CO3, CST7, ANXA2, C12orf75, PSMB3

Column: Table_6.xlsx-Act_CD8T-Unnamed_0
Genes (356): HCLS1, RPS23, EIF1AX, LIMD2, CES1, CHI3L2, XBP1, AOAH, LITAF, MT-CO3, HSPA8, EMP3, GZMH, NDUFA12, AHNAK, TESC, PTRHD1, SUB1, GBP4, TRIR, MT1E, ANXA6, ATP5F1C, CD58, GAPDH, HNRNPA3, RPS29, CCR6, ABI3, MT2A, FBXO6, LDLRAP1, GZMK, ATP5MF, UBE2L6, DUSP1, LY6E, RCAN3, PCBD1, CTSW, COX7A2, CST7, PTPRCAP, MT-ND1, MYC, GMFG, S100A8, ERAP2, BATF, GATA3, ARPC1B, PIK3IP1, IL2RG, SRSF9, PLEK, PLAAT4, SESN1, EML4, NDUFB10, KDSR, SORL1, HLA-DRB1, IDH2, SATB1, GZMM, NRIP1, GNLY, CLEC2B, MCOLN2, CTSC, PDZD11, LGALS1, UQCR10, RERE, GNG5, PPIB, MT1F, SH3BGRL3, HIGD2A, TXN, LEPROTL1, ERN1, PSMB1, RPS4Y1, RPL13, HDAC1, SRSF5, AQP3, ACTG1, DDT, IFI35, MT-CO2, PSME2, SUPT4H1, TTC38, COTL1, LIME1, MT-ND3, PABPC1, COX6A1, MT-ND2, PRR5, B2M, ACTR3, ARPC5L, LCK, NKG7, MT-ND6, LTB, ITGB1, EEF1G, GZMB, KLRB1, THEMIS, CDCA7, GZMA, MT-ND4L, TMSB10, PDE3B, ABRACL, TLE4, SLC4A10, IL32, LAT, COX5A, USP28, ITGB2, MYL12A, CMC1, CD52, PSMB2, PSMB3, NPDC1, ARPC2, GBP5, GUK1, CALR, H4C3, LAMTOR5, GSTM1, PPIA, DYNLL1, DBI, RORC, KLRD1, PSMA4, IL7R, NELL2, SRGN, HLA-A, WDR1, TIMP1, CD2, C12orf75, BTN3A2, NDUFA13, PTTG1, MT-ND4, CPNE1, TMIGD2, PSMA5, MIEN1, GSTK1, SUMO2, ASH1L, CD99, UBE2F, ZFP36L1, JPT1, RPS20, RPS8, COMT, HLA-DPB1, EPSTI1, C1orf122, CXXC5, NDUFB9, ADA, ARHGEF3, PSME1, ACTB, CLIC3, TRAPPC1, SMDT1, CORO1A, SAMD3, HLA-DRB5, GBP1, SERPINB1, OAZ1, RPL34, ITGA6, EEF1B2, HBA2, SCP2, RHOA, PSMD8, CD53, HLA-DQB1, NHERF1, TSPAN14, CARD16, NCR3, OASL, ARHGDIB, DDX3Y, TXK, BTG1, MT-CYB, ENO1, PSMB10, ETS1, CD8A, RPS18, CD70, RPL32, UBB, ADGRG1, PSMB6, CD74, CHMP2A, GCC2, CAPZB, DRAP1, CSK, CCR2, VAMP5, ATP5F1E, CSTB, ATP5IF1, SELENOW, CD8B, ATP5F1B, ATP5MC2, RPS21, EIF1AY, ABLIM1, RNF167, EFHD2, YWHAQ, IRF1, KLF2, TMEM123, STAT1, SLAMF1, RNF44, UFC1, THRA, PSMB9, FCMR, PSMA7, SCAND1, PBXIP1, PRDX3, C1orf21, PTP4A2, BAX, ELK3, KLRC4, ARL6IP1, CYBA, CX3CR1, RPS19, GSTP1, HLA-DQA1, OTUB1, MYO1G, CXCR4, LSP1, CTSA, ZFP36L2, ICAM2, MT-ATP6, TTC39C, HLA-DMA, FKBP1A, CCL5, IFITM2, LAG3, CD3D, TNFRSF14, CRIP1, FBXW5, HLA-DRA, PHPT1, PRNP, PSMB8, FGR, TBX21, TRAPPC5, PDIA3, CHCHD2, POMP, CD38, CFL1, JAML, TRAF5, RAC2, RPL8, RAP1B, TAP1, CASP4, RPL22, ITGB7, CISD3, RPS5, HLA-DPA1, MYL6, TXNIP, PYCARD, RPS26, SF1, LAIR2, ZEB2, LGALS3, PTMA, CEBPD, CLIC1, CASP1, S100A11, TPM4, TUBA1B, MT-ND5, CCR7, NME1-NME2, S100A4, PPP1CA, MYL12B, UCP2, PRF1, DUSP2, HBB, MT-ATP8, GPR183, CD27, TCF7, TNRC6A, RBMX, ATM, DECR1, APOBEC3G, SARAF, SVIP, PDIA6, ANXA2, FCRL6, RPS4X, DOK2, COX5B, IFI27L2, PFN1, S100A10, ARPC3, FGFBP2, ABCB1, CD7

Column: Table_6.xlsx-Treg-Unnamed_0
Genes (22): RPL41, B2M, RPS26, SH3BGRL3, RPS4Y1, MT-CO3, HBA2, ZFP36L2, CISH, RPS4X, IFITM3, EIF1AY, GSTM1, IFITM1, ACTB, PTGER2, PLP2, NKG7, S100A4, CTSW, MT-ATP6, HBB

Column: Table_6.xlsx-NKT-Unnamed_0
Genes (8): RPS4Y1, WARS1, HBB, MT-ATP6, TXNIP, GZMH, RPS26, MT-CO3

Column: Table_6.xlsx-NK-Unnamed_0
Genes (233): PSMB9, VAMP5, SH3BGRL3, TFDP2, NCR1, MT-ND2, LGALS3, HSH2D, RPL39, GCC2, H4C3, RGS10, RPL28, TSC22D3, BTN3A2, MT1F, MPEG1, CLEC2D, CASP1, IL32, RPLP0, KIR2DL2, RERE, ZFP36, SF1, CPVL, S100B, SUN2, S100A6, CTSB, TLE4, TALDO1, CSF3R, RPL12, MT-ND6, SH3BP5, DUSP2, JUNB, ZFP36L2, GZMH, BAZ2A, EIF1AX, C1orf162, SH2D1B, PTTG1, CSTA, GBP1, HLA-DMA, PSMB8, ITCH, GNLY, LILRB2, SELENOW, CD3D, CD160, COTL1, PLCB1, CD8A, WBP11, MNDA, FOS, DIAPH1, RPS26, TYMP, SIGLEC7, HLA-DPB1, CHST2, MBP, S100A9, LDHB, LAG3, MT-CYB, CYBB, KDM4C, IL2RB, PXN, HLA-DRB1, CST3, NCF1, HLA-DRA, FAS, MT-ATP8, S100A12, RNF125, HBB, NDUFA12, MT-CO3, CD3G, PSME2, S100A8, MTSS1, GSTM1, TAP1, TSPO, CCL5, NICOL1, CLIC3, ATP5MC2, RBL2, RPS4Y1, RPS13, CD7, ATP5F1E, HSPA8, CXCR2, CD14, CWF19L2, KLRC2, CD300A, BTG1, KLRF1, ADAMTS1, CFD, TMBIM6, LPAR6, GSTK1, TMIGD2, LST1, RHOBTB3, EIF1AY, MS4A6A, RPLP1, COLQ, SPI1, KLRD1, RPL8, LIME1, CD74, S100A10, ID2, CCL4, CXXC5, TNFSF13B, SH2D2A, CTSC, ANXA2, PYCARD, MT2A, ERAP2, FCMR, ATM, RBMX, CAPG, PLEKHA1, ZNF600, INPP5D, ETS1, HBA2, PLBD1, ADRB2, TXNIP, S100A11, IKZF1, ZMAT4, TRAPPC10, DDX5, NME1-NME2, SLC38A2, MATK, SSH2, RUNX3, ZBTB16, CEMIP2, VCAN, IL18RAP, GAPDH, MT1X, SELPLG, MAPRE2, H2AC18, HLA-DPA1, UTY, IGFBP7, HLA-DQA1, PTPRA, C12orf75, GNG2, GSN, KLRC3, KLRG1, VIM, HLA-DQB1, HLA-DRB5, CRIP1, ARL4C, FCRL3, PAK1, MYBL1, COMMD6, FGFBP2, EPB41, DDX3Y, TCIRG1, AKR1C3, PCBP2, TUBA1B, PRSS23, IFITM3, PTPN4, PABPC1, NFATC2, MT-ATP6, PSMB3, GCA, RPL41, TXK, JAK1, SERPINA1, AIF1, PILRB, CPNE1, RHOC, RAB31, ANXA5, JAML, ALOX5AP, FCN1, LYAR, DUT, IGSF6, ABCF1, CD36, CD2, ZFP36L1, HOPX, TIMP1, IRF7, LBH, STAT1, FAM43A, VAV3, GPR65, PTPN12

Column: Table_6.xlsx-B-Unnamed_0
Genes (14): TXNIP, IFITM2, EEF1G, EIF1AY, MT-CO3, HBB, RPL26, MT-ATP6, HBA2, RPS26, B2M, RPS15A, RPS29, RPS4Y1

Column: Table_6.xlsx-pDC-Unnamed_0
Genes (8): HLA-DQB1, HBB, DDX3Y, EIF1AY, B2M, RPS26, HBA2, RPS4Y1

Column: Table_7.xlsx-CD4T_-_KEGG-Unnamed_8; Table_5.xlsx-CD4T_-_KEGG-Unnamed_8
Caption: Enrichment analysis results can be found in **Supplementary Table 7**  Kyoto Encyclopedia of Genes and Genomes (KEGG) pathway and Gene Ontology (GO) biological process functions pathway analyses of differentially expressed genes in bacterial versus fungal late sepsis non-myeloid cells  Click here for additional data file
Genes (10): PCBP2, SETD2, ATM, CD5, STAT1, LPIN2, IL32, EIF1AY, HBB, ETS1

Column: Table_7.xlsx-CD8T_-_KEGG-Unnamed_8; Table_5.xlsx-CD8T_-_KEGG-Unnamed_8
Genes (9): EIF1AY, RPS6, IL32, PCBP2, STAT1, POLR2J3, NME1-NME2, GLS, ATM

Column: Table_7.xlsx-B_-_KEGG-Unnamed_8; Table_5.xlsx-B_-_KEGG-Unnamed_8
Genes (7): EIF1AY, HBB, AIM2, IFITM1, POLR2J3, TCL1A, HLA-DRB5

Column: Table_7.xlsx-pDC_-_KEGG-Unnamed_8; Table_5.xlsx-pDC_-_KEGG-Unnamed_8
Genes (7): S100A8, PCBP2, EIF1AY, STMN1, IGFBP3, HLA-DQA1, GZMB
